Paper: PMC4306816
Source: Rummagene, which extracts columns of genes from supplementary tables. Genes are given as human symbols even where the study used another organism, and not in the table's order.

Column: v1.xml-Table_1-Gene
Genes (21): GAPDH, POU2F1, ABCB1, IL1RAPL2, PLXNA1, NNAT, NKX6-3, TCF7L2, RUNX1, NRP1, NPY2R, YWHAZ, TSHZ3, GNAS, WNT3, INSR, ONECUT2, NPAS3, KCNJ10, NPHP4, ACTB

Column: v1.xml-Table_2-Subgroup_Strata
Genes (22): NKX6-3, NPAS3, RUNX1, GAPDH, PLXNA1, WNT3, NRP1, TSHZ3, ABCB1, GNAS, POU2F1, KCNJ10, NPHP4, INSR, ONECUT2, NPY2R, NNAT, TCF7L2, IL1RAPL2, YWHAZ, MAP2K1, ACTB
